Paper: PMC8486213 (part 12 of 18)
Gene lists read by software from the paper's tables and supplementary files (Rummagene). Names were converted to human gene symbols, whatever the organism studied; row order is not kept.

Column: CAS-112-4377-s001.xlsx-Supplementary_Table_8-Unnamed_115
Caption: Research [JFCR]. Clinical information of samples analyzed in this study is shown in Table **[Link]**  Supplementary Material  Click here for additional data file
Genes (126): ACE, ADM, ARAF, BAIAP2, BANF1, BMX, BTG3, CA12, CACNB3, CALCB, CALML6, CAPZA2, CARD11, CBLB, CBX5, CCL2, CCNB2, CD40, CDC42BPA, CIDEA, CLTB, COL4A4, COPB2, COX6A2, CRB3, CSF2RB, CTPS1, CUL4A, CXCL2, CYP26B1, DEFB132, DENND2B, ERBB4, ETNK2, FASLG, FBXL5, FDX1, FGF22, FGF23, FYN, G6PC1, GABRB3, GLIPR1, GLP1R, GPR83, GRIN2D, H2BC11, H4C13, HAGH, HOXD11, HPN, HSP90B1, HTR1F, IFIT2, IFNAR1, IL7, INHBB, ITGA3, KCNMB4, KLRD1, KNL1, KYAT3, MAPK8, MAPKAPK2, MLST8, MRAS, MYC, MYH10, MYLK3, NCAM2, NDUFA11, NDUFC2, NPTX2, NR3C1, NT5M, NTN4, NUP43, OPRM1, OR1Q1, OR7A17, OXT, PAFAH1B1, PC, PDGFD, PDGFRB, PHKG2, PIK3CA, PIK3CG, PIK3R1, PLCB2, PLPPR4, POLL, PPBP, PPP2CA, PRKCSH, PSMA6, PSMB1, PSMC6, PSMD11, PSMD12, PSMD3, PTCH2, PTPN1, RAE1, RAF1, RORA, ROS1, RPS14, RPS15A, RPS6KA1, RPS6KA6, SH3GL1, SIN3B, SLC17A6, SNRPB2, SNRPD3, SNRPE, SOD1, SRC, TAAR1, TP53, TYMS, U2AF1, UBOX5, UFM1, VAMP8

Column: CAS-112-4377-s001.xlsx-Supplementary_Table_8-Unnamed_116
Caption: Research [JFCR]. Clinical information of samples analyzed in this study is shown in Table **[Link]**  Supplementary Material  Click here for additional data file
Genes (124): ADCY4, ADM2, ADORA1, ADORA2A, ALG1, AMD1, ANPEP, ARHGEF12, ARHGEF6, ATP1A1, ATP6V1C1, ATRX, AVP, BANF1, BDH1, CALM2, CALM3, CALML6, CAVIN1, CBL, CCNE2, CCNG1, CCNH, CD14, CLDN4, CLN3, CSH1, CUL1, CUL4B, CXCL3, CYP4F12, DDC, DSC2, E2F2, EP300, EPHA5, EPS15, FBXO6, FGF2, FGL2, FOXO1, GABRG2, GAL, GBF1, GMNN, GNA11, GNAS, GPC1, GRIN2B, H1-0, H3C1, H4C14, HADHA, HEXA, HPCAL4, HRAS, HSPE1, HTR2C, IDI1, IFNAR2, IFRD1, IL18, IL7R, INCENP, IQGAP1, ITGA2B, ITGA6, KDM7A, KLRK1, MAPK3, MAPKAPK3, MED13L, MYH11, NCAM1, NDUFB10, NDUFS1, NRBP1, NTN1, NUP107, OR13A1, OR5L2, OXTR, P2RY4, PAPSS2, PCK1, PDGFB, PI4K2B, PIK3R1, PIK3R2, PLCB3, PPP2CB, PRKCB, PRKCG, PSMA1, PSMA7, PSMB2, PSMD1, PSMD12, PSMD13, PSMD3, PSMD4, PTPN2, PUF60, RARS1, RFC1, RPS15, RPS16, RPS6KA2, SEMA4D, SH3GL2, SHC2, SIRT1, SLBP, SMAD5, SMC3, SNRPF, SPTAN1, TAF1C, TFCP2L1, TNFRSF10B, TRIB1, VAMP8, VAV1, VAV3

Column: CAS-112-4377-s001.xlsx-Supplementary_Table_8-Unnamed_117
Caption: Research [JFCR]. Clinical information of samples analyzed in this study is shown in Table **[Link]**  Supplementary Material  Click here for additional data file
Genes (126): AADAT, ACOX3, ACTG1, ADCY7, AGPAT5, ANAPC2, AP1S2, APC2, AQP3, ARHGEF6, ATF4, ATP6V1C1, AVPR1A, BCL10, BGN, BUB3, CALM3, CAMK4, CASP7, CBX1, CCNT1, CD180, CD46, CD48, CD58, CLTC, COL4A1, COX6A1, COX6B1, CYBB, DNM1L, EIF4E1B, EPHA7, ETFB, EXOC4, F2RL1, FAM120A, FBXO4, FGF21, FOXO3, GABRG3, GHR, GNA12, GNB1, GNG2, GRP, GUCY2D, H3C4, HEBP1, HS6ST2, HSPA8, HTR5A, IFNAR1, IFNG, IKBKG, IL18, IL21, IMPDH1, KALRN, KIFAP3, KLF6, LAMA1, LY86, MARCKS, MPG, MYL6, NCAM1, NDUFS8, NDUFV2, NRBF2, NUP37, OPRL1, OPTN, OR2Y1, OR5K1, OR9A2, ORAI1, ORC1, OXT, P2RY1, P3H1, PCK2, PCM1, PDE1A, PDPK1, PIK3R2, PIP5K1C, PLA2G4A, POLD2, PPP2R1A, PROC, PSMA2, PSMB1, PSMB3, PSMD13, PSMD2, PSMD4, PSMD5, PSME1, PTPN6, REC8, RPS15A, RPS17, RPS6KA3, RXRA, SEC11C, SH2B2, SHC1, SLC1A1, SLC44A2, SMARCA5, SNAP23, SNRPG, SRSF5, STC1, SULT1E1, TAAR8, TAF1B, TFDP1, TGFBR3, TLR2, TUBB2A, UBA52, VWA5A, WFS1, WNT7A

Column: CAS-112-4377-s001.xlsx-Supplementary_Table_8-Unnamed_118
Caption: Research [JFCR]. Clinical information of samples analyzed in this study is shown in Table **[Link]**  Supplementary Material  Click here for additional data file
Genes (127): ABAT, ACER3, ACP2, ANXA10, AP1M1, AVPR1B, BAD, BAG1, BCL11B, CAMK4, CASP9, CCND2, CCNT2, CD47, CD48, CDK1, CHMP1A, CHST15, CLDN3, CPSF7, CSK, CXCL1, DEFB103A, DLC1, DRC1, DSCC1, DUT, EBP, ELOVL1, EPHA3, ERBB4, EXOSC5, FANCL, FBP2, FKBP6, FOXO4, GABRR1, GAL, GALNT8, GIPR, GNA15, GNB2, GNG8, GRPR, GSK3B, H2BC13, H3C3, HDAC1, HRAS, HSPA1A, IKBKE, IKBKG, IL18RAP, IL20RB, IMMT, IMPDH2, INPPL1, IRF1, IRS1, ITGA7, ITGB3, KCND1, KCNK18, KIF2A, KIF4B, MAOB, MVD, MYO10, NAPA, NDUFB6, NDUFC1, NEGR1, NIN, NMT1, OR10J1, OR2A14, OR5H6, ORC2, P2RY2, PCNA, PDE8B, PECAM1, PIK3R1, PLCB2, PLCG2, PLCL1, PPM1G, PPP1R15A, PPP2R1B, PRDM4, PROS1, PSMA3, PSMB2, PSMD3, PSMD5, PSMD7, PSME1, PSME2, PSMF1, RANBP2, RAP1GAP, REEP6, RPS16, RPS18, RRAS, SAR1B, SECTM1, SLC38A2, SLC39A10, SLC44A1, SNRNP70, SOD2, SOS1, SSB, SULT1A2, SYNGR2, TAAR1, TAF1A, TALDO1, TGFBR2, TJP1, TNFRSF10C, TRIM32, UQCRH, VEGFC, WEE1, XBP1

Column: CAS-112-4377-s001.xlsx-Supplementary_Table_8-Unnamed_119
Caption: Research [JFCR]. Clinical information of samples analyzed in this study is shown in Table **[Link]**  Supplementary Material  Click here for additional data file
Genes (125): ADORA2A, AKAP5, AKT1S1, ANAPC4, AP1S2, ATP5F1C, BCORL1, BTRC, CACNA1A, CACNG2, CASP9, CBL, CCNE2, CCNH, CD151, CDK1, CDT1, CHRNA9, CLDN11, CTDP1, CTNS, CTSD, CXCL9, CXCR6, DHRS7, DKC1, EIF5A2, EPHA2, FBLN1, FOS, FOXO1, FRK, GAA, GABRR2, GCNT1, GNAI1, GNAI3, GNB3, GPR132, H2BC12, H3C6, HCN1, HNRNPD, HSPH1, HTR2B, IFNAR2, IL15RA, IL2RA, IL2RG, ILF3, IRAK1, IRF4, ITGA5, ITGB4, JAK2, KLC3, LIG1, LIPE, LPIN3, MACROH2A2, MAPK9, MBL2, MMP14, MMP7, NCAM1, NDUFB4, NDUFC2, NDUFS4, NF2, NHERF4, NUP107, NUP58, NUP85, OR6B1, OR6F1, OR8B8, P2RY6, PCBP1, PCM1, PCNT, PFKFB1, PGM2, PI4K2A, PICK1, PIK3R2, PIK3R5, PLCB3, PLG, PLOD1, POLA1, POLR3H, PPP2R5D, PPY, PSMA4, PSMB3, PSMB4, PSMC6, PSMD4, PSMD8, PSME2, PTGFR, RAB3B, RGMB, RNASEL, RPS17, RPS19, RXFP3, SELP, SHC1, SLC24A3, SNRNP70, SPC25, SRC, SSRP1, SULT1A1, TAAR5, TFRC, TNF, TSPAN13, TXNIP, UQCRFS1, WNT7B, ZBTB17, ZNF274, ZNF354C

Column: CAS-112-4377-s001.xlsx-Supplementary_Table_8-Unnamed_120
Caption: Research [JFCR]. Clinical information of samples analyzed in this study is shown in Table **[Link]**  Supplementary Material  Click here for additional data file
Genes (123): ACP5, ACTB, ADAM9, ADH5, AFF1, AGO4, AKT1S1, AMACR, ANAPC5, ANK1, ANKH, ANXA1, AP1M1, APEX1, ART1, ATP2C1, AVPR2, BRAF, C9, CBLB, CCNT1, CD4, CD40, CDC7, CDK6, CLVS1, COL15A1, COL6A3, CREBBP, DEPDC1, DUSP6, EPHA4, ETNK1, ETS1, FDXR, FGF23, FOXO3, GLIPR2, GNA14, GNAI2, GNG3, GRIN1, GTF3C5, H2BC9, H3C11, IL17RA, IL22RA1, IRAK2, KCNA1, LEF1, LMNA, MAGI2, MAPK10, MICA, MKNK1, MKNK2, MTMR10, MUC13, MYH14, NCK1, NDUFB7, NDUFS1, NFE2L1, NR4A1, NRIP2, NTRK2, NUP214, OLR1, OPRM1, OR10A3, OR2F2, OR2M5, OR9A2, P2RY11, PDYN, PFKFB2, PIM1, PLA2G7, PLCB3, PLCB4, PLEK, POLR2J3, PPIL1, PRKACA, PRKACB, PSEN1, PSMA5, PSMB4, PSMB5, PSMD5, PSMD6, PSMD7, PSMD9, PTPRE, RALBP1, RNF4, RPS18, RPS20, RPS27A, RUVBL1, SDC2, SERBP1, SGCD, SH3GL2, SLC12A5, SLC16A1, SLC1A2, SLC24A2, SLC25A1, SMURF2, SNRPA, SULT1A3, SUPT4H1, TAAR2, TAOK1, TICAM1, TIMM10B, TNFRSF1A, TYRO3, UQCR10, UQCRC2, VASP, YTHDC1

Column: CAS-112-4377-s001.xlsx-Supplementary_Table_8-Unnamed_121
Caption: Research [JFCR]. Clinical information of samples analyzed in this study is shown in Table **[Link]**  Supplementary Material  Click here for additional data file
Genes (122): AAAS, ADORA2B, AFF1, ANAPC7, ANK3, ARHGEF9, BAX, BCL10, CACNG3, CALR, CBL, CCNT1, CD247, CD46, CDC23, CDC45, CDC6, CDH1, CFH, CNIH2, CPB2, CRAT, CRP, CSTF2, DCK, EIF4E2, ELL2, ETFDH, EZR, G6PC2, GALR2, GH1, GHRL, GLP2R, GMPPB, GNAI3, GNG13, GNG4, GP1BA, GRIN2A, GTF3C4, H2BC11, H2BC17, H3C8, HCRT, HINT1, HIP1R, HMOX1, HNF4A, IL20RA, IRF1, ITGB5, ITK, KCNA2, KLK10, LMNB1, NAGA, NCK2, NDUFV1, NDUFV2, NEO1, NMT1, NMT2, NSDHL, NUP107, OR11A1, OR2A14, OR8D2, ORC4, PCDH1, PDGFRB, PFKFB3, PIK3CG, PIK3R3, PLCB4, PLD3, PLOD1, PMCH, POLR1A, PPP2CB, PRDX5, PRKACB, PRKCA, PSMA6, PSMB5, PSMB6, PSMD10, PSMD8, PTK6, RAD21, RALA, RAP1GAP2, RGS11, RHOB, RHOT2, RNF6, RPS19, RPS21, RRM2, SDC3, SEMA4G, SERPINF2, SF3B6, SLC39A6, SMAP1, SMARCD3, SMPD3, SMPDL3A, SNRPA1, SPCS2, STAT3, SULT1C2, SUPT5H, TIMM13, TJP1, TP53, TRAFD1, UBE2U, UGGT1, UQCRC1, WNT3A, WNT8A

Column: CAS-112-4377-s001.xlsx-Supplementary_Table_8-Unnamed_122
Caption: Research [JFCR]. Clinical information of samples analyzed in this study is shown in Table **[Link]**  Supplementary Material  Click here for additional data file
Genes (121): ABCA12, ABCC2, ADCY5, ADIPOR2, ALOX15B, ANAPC11, ARAF, AREG, BCAR1, BTRC, C1GALT1, CALM1, CBLB, CBLC, CCL28, CCNB2, CD4, CDC20, CDKN2C, CENPP, CLDN7, COQ5, COX7B2, CPEB3, CTLA4, CYLD, DHCR24, DMPK, ERBB2, GNAQ, GNG13, GNG2, GNG5, GNG8, GPX4, GRB2, GRM8, GTF3C3, H3C12, HCRTR1, HGS, HLA-DRB1, HNF4G, IL2, IRF2, IRS4, KCNA3, LAT2, LIF, MAP2K2, MAPK1, MATN3, MCM8, MEF2A, MKNK2, NAGK, NAGLU, NCR1, NCR3, NDUFB6, NDUFB8, NFKB1, NRAS, NUP155, OPRD1, OR10H3, OR1L8, OR4C16, OR6B1, P2RY2, PABPN1, PAXIP1, PENK, PFKFB4, PIP4K2B, PITPNB, PLSCR1, POLR3B, PPP3CB, PRDX4, PRKACG, PRKCB, PSMA7, PSMB6, PSMB7, PSMD11, PSMD7, PSMD9, RAB11FIP2, RANBP2, RPN1, RPS20, RPS23, RPS27A, RUNX1, S100A13, SHC4, SLC16A1, SLC2A1, SLC4A5, SLIT2, SMC3, SMPD4, SNRPB, SRC, SREBF1, SRSF4, SSH2, SULT2B1, SYVN1, TAB2, TAF1, TAPBP, TFAP2C, TGFB1, TIMM10, TRAF2, TRIM24, TSC2, WNT8B, ZWINT

Column: CAS-112-4377-s001.xlsx-Supplementary_Table_8-Unnamed_123
Caption: Research [JFCR]. Clinical information of samples analyzed in this study is shown in Table **[Link]**  Supplementary Material  Click here for additional data file
Genes (119): ACSL4, APBB1IP, ATRX, AVP, BCAM, BLVRB, BSG, BTG1, CACNA2D3, CALM2, CASP3, CBL, CD19, CD244, CD8B, CDC25A, CDK1, CDK7, CDKN1B, CFD, CHMP7, CLDN4, CTSB, CUL1, CXCR5, EIF4E, ERBB3, ERO1A, ETS2, FES, FGF18, FGFR2, FURIN, FYN, GATA1, GBP6, GCK, GH2, GINS2, GNAS, GNG7, GSTM1, GUCY1B1, H2BC14, H3C10, HCRTR2, IGSF1, IL6R, IRF3, ITGB6, KCNA4, KDSR, KHSRP, KRT31, LAMA4, MAD2L1, MAN1C1, MAP4K1, MECOM, MED4, MEF2C, MGLL, MYC, MYH11, MYL9, NDUFB3, NDUFS4, NDUFS6, NINJ1, NMUR2, NRCAM, NSDHL, NTRK1, NUP93, OPRK1, OR10G3, OR1N2, OR2F2, OR4C11, PDHX, PF4, PFKL, PIGQ, PIK3CA, POLR1C, PRKAR1A, PSMB1, PSMB7, PSMB8, PSMC4, PSMD10, PSMD12, PSMD8, PSME4, PTEN, RANBP2, RANGAP1, REC8, RGS16, RNF123, RPS21, RPS24, SF3A2, SNRPB2, SP100, SREBF2, SRSF3, STRBP, SULT2A1, TAF4, TET1, TG, TIMM9, TRIP10, VAC14, VDR, WASF2, WNT2, ZNF546

Column: CAS-112-4377-s001.xlsx-Supplementary_Table_8-Unnamed_124
Caption: Research [JFCR]. Clinical information of samples analyzed in this study is shown in Table **[Link]**  Supplementary Material  Click here for additional data file
Genes (114): ACSS1, ADCYAP1, ADORA2B, AGPAT3, ARHGAP35, AVPR1A, BRAF, BRS3, CALM3, CCL19, CCL27, CCNA2, CD28, CDC25C, CHMP4C, CHRNA7, CISH, CTH, CTSD, DCT, DOCK1, DOLPP1, ELOVL4, ELP1, FBLN5, FGF17, FMO1, GABRA5, GATA3, GCKR, GNB1, GNG10, GSR, GUCA1C, H2BC15, H3C2, HPRT1, IRF4, JAK2, KCNA5, KDR, KLF3, LCLAT1, LCP2, LIFR, LIG3, MAD2L2, MAX, MBTPS1, MEFV, MFN2, MYH7B, MYH9, NDUFB1, NDUFB7, NDUFB9, NOS2, NPC1, NRTN, NUP58, ODC1, OR10G2, OR1N1, PFKM, PHLPP1, PIK3R1, PIK3R3, PKLR, PLK1, PPBP, PPP1R3B, PPP3CA, PPP3CB, PRKAR1B, PRKCG, PRKD1, PSMB2, PSMB8, PSMB9, PSMD11, PSMD13, PSMD9, PSMF1, PTPRJ, PTPRM, PYY, RAB3GAP1, RARS1, RELN, REST, RHAG, RPA1, RPS23, RPS25, S1PR5, SEH1L, SERPINB6, SGCE, SLAMF1, SLC6A8, SNRPD1, STAT1, STK4, TAAR6, TAF4B, TBXAS1, TCF19, TIMM8B, TK2, TP53, UBE2O, WNT3, ZBTB10, ZFP69

Column: CAS-112-4377-s001.xlsx-Supplementary_Table_8-Unnamed_125
Caption: Research [JFCR]. Clinical information of samples analyzed in this study is shown in Table **[Link]**  Supplementary Material  Click here for additional data file
Genes (115): ACKR3, AIFM1, ALOX15, ASNS, AVPR1B, BAX, BAZ2A, BGN, BLMH, CALU, CASP6, CCNA1, CD79A, CDC27, CDC6, CDK5, CERS6, CLDN3, COPB2, CREB1, CRLF2, CSTF3, CTSH, D2HGDH, DGKK, ENO3, EPB41, FARP1, FBXW11, FOXA2, GABRA6, GALNT16, GFER, GLA, GNAI1, GNB2, GNG11, GPCPD1, GRIP2, GUCY2C, HCLS1, HLA-G, HRH1, IGF1, IL18R1, IRF5, ITGB7, KCNA6, KCNN4, KIF2B, KIT, KL, KLF4, LCK, LEFTY2, MAP3K1, MAPK1, MCM2, NDUFB2, NDUFS5, NDUFV1, NEDD4, NOS3, NUDT11, NUP50, OR10H2, OR1E1, ORC5, PAK1, PDLIM5, PFKP, PIK3R2, PIK3R3, PLA2G4A, PLPP3, PMCH, POLA1, POM121, PPIA, PPP3CA, PRKAR2A, PSMB10, PSMB3, PSMB9, PSMD10, PSMD12, PSME1, PSME3, PSMF1, RAD1, RPA2, RPS24, RPS26, SEC11C, SLC16A3, SLC17A5, SLC5A7, SLC9A1, SMC1A, SNRPD2, STAT2, STK3, SULT2A1, TAF5, THOC2, TKTL1, TNFSF11, TPMT, UBA52, UQCRB, USP1, WAS, WNT5A, WWP1, ZNF517

Column: CAS-112-4377-s001.xlsx-Supplementary_Table_8-Unnamed_126
Caption: Research [JFCR]. Clinical information of samples analyzed in this study is shown in Table **[Link]**  Supplementary Material  Click here for additional data file
Genes (116): ACAA2, ADD3, ANG, ATP2C1, ATP6V0D1, AVPR2, BCL2L1, BPHL, CACNA1D, CALML6, CAMK4, CCNB1, CD79B, CDK1, CDK4, CFP, CKB, CRH, CTSK, CXCL16, DDX21, DIAPH3, ENTPD4, FARP1, FGFR4, FOXA3, FSHB, GGCX, GLRX, GNB3, GNG12, GNGT1, GPX4, GTF2H5, H3C7, HDAC1, HIF1A, HRH2, IDH3A, IDH3G, IFNK, IRF6, ITGA6, ITGAV, ITPR1, KCNA7, KLF4, LAMP2, LBR, LPCAT4, MAP2K1, MAPK14, MAPK8IP1, MCM3, MED22, MEP1B, MT1E, MT2A, MUC3B, MYD88, NDUFB8, NDUFS2, NOTCH1, NUP153, NUP155, NUPR1, OR10H1, OR1E2, OR1L8, PAK2, PGAM1, PIK3CA, PIK3CB, PJA1, PLCB2, PNOC, POLD1, POLR2J3, PRCP, PREX1, PRKAR2B, PRKCD, PRRX1, PSAP, PSMB10, PSMB4, PSMC1, PSMD11, PSMD13, PSME2, RGS3, RPA3, RPL22, RPL39, RPS25, RPS27, SF3B5, SLC28A3, SLC7A5, SNRPC, SNRPD3, SOCS4, SRGN, SYNPO, TAF6, TMEM176A, TNFSF4, TPR, TRIM32, UBR2, UCP1, VIM, VPS4B, WNT6, YWHAB, ZNF530

Column: CAS-112-4377-s001.xlsx-Supplementary_Table_8-Unnamed_127
Caption: Research [JFCR]. Clinical information of samples analyzed in this study is shown in Table **[Link]**  Supplementary Material  Click here for additional data file
Genes (115): AHR, AMFR, AMOTL1, ATF1, ATP7A, B4GALT1, C1QA, CAMK2A, CCND2, CD40LG, CNOT6, CNTN2, COX6A2, CRHR2, CTNNB1, CTSL, CXCL11, EIF3J, ETFB, FGFR2, FST, FYN, FZR1, GAB2, GABRA3, GIT2, GNA15, GNG3, GNGT2, GRIN2C, HDAC2, HNF4A, HNRNPA3, HPRT1, HTR1A, ICOSLG, IDUA, IL1R1, INPP5E, IRF7, ITGB1, KCNA10, KCNH2, KLC4, KLF4, LGALS1, LIFR, LRRC8C, MAP4K1, MAPKAPK3, MCCC1, MCM4, MOS, NBN, NDUFA10, NDUFB4, NDUFS6, NLGN2, NOTCH2, NTRK3, NUP93, OR1D4, OR1N2, OR7C2, P2RY13, PDLIM3, PGAM2, PIK3CA, PIK3CB, PKM, PLA2G4F, PLCB3, POLD2, POLR3G, PPIE, PRKCA, PRKCE, PSMC1, PSMC2, PSMD12, PSMD6, PSME1, RAE1, RBL1, RBPJ, RHOA, RHOF, RIPK1, RNF25, RPN1, RPS26, RPS27, RPS27A, RXFP1, SCG3, SEC24C, SLC17A7, SLC39A1, SLC39A8, SNRPE, SPRY2, SPTBN5, SRD5A3, SRI, TAF9, TBL1X, TCN2, TMEM9B, TNFRSF12A, TNFRSF4, UCP2, UGDH, USP8, VAV1, YWHAB

Column: CAS-112-4377-s001.xlsx-Supplementary_Table_8-Unnamed_128
Caption: Research [JFCR]. Clinical information of samples analyzed in this study is shown in Table **[Link]**  Supplementary Material  Click here for additional data file
Genes (114): ABCE1, ACACA, ADORA3, AKT3, AP3M1, ARHGAP10, ASAH2, BOLA2, CABLES1, CACNA1E, CAMK2B, CCND3, CCNE1, CCNH, CD40, CD40LG, CDKN2AIP, CLDN14, COL2A1, COX11, CREB5, CTSV, CX3CR1, CXCR4, DHRS2, DNM1, ECT2, EIF2AK3, ENTPD5, EPHA6, EVL, EZH1, FAS, FGF19, FMOD, FZD3, GABRA4, GALC, GFI1, GLRA1, GNG2, GNG4, GNRH1, GPX3, GUCY1A1, HMGCS2, HNF4G, HTR1B, IL6ST, INPP4B, IRS1, ITPR2, KCNB1, KLRK1, LSM2, MAPKAP1, MCM5, METAP1, MGMT, MINDY1, MT2A, NCBP1, NDUFB9, NDUFS3, NFKB2, NMI, NPS, NUMA1, NUP58, OR1D5, OR1N1, OR7A5, PGD, PHF5A, PIK3CB, PLCB4, POLE, PPP2CB, PREB, PRKCB, PRKCD, PRKCH, PSMB5, PSMC2, PSMC3, PSMD13, PSME2, PTGS2, PTTG1, PUM1, RAB3A, RAP1A, RHOG, RPN2, RPS27, RPS27A, RPS28, SAT1, SDC3, SLC13A3, SNRPF, SRSF2, TAF10, TBX3, TEAD1, TNNI3, TRIP12, TYK2, UBR4, UCP3, UGP2, WASF1, YWHAH, ZNF445

Column: CAS-112-4377-s001.xlsx-Supplementary_Table_8-Unnamed_129
Caption: Research [JFCR]. Clinical information of samples analyzed in this study is shown in Table **[Link]**  Supplementary Material  Click here for additional data file
Genes (111): ALDOA, APOBEC3B, AR, AVPR1A, CALM1, CAMK2D, CASP3, CCL3L3, CCNB3, CCNE1, CD8B, CLDN9, CLIP1, CNTNAP1, COX6A1, CSF1, CTSB, CXCR2, DGKK, DNAJC6, DTX3L, ECHS1, ELMO1, ELOVL3, EPB41, FGFR3, FOS, GALNT11, GLRA2, GNG5, GNRH2, GOSR2, GPX4, GRIN2D, GTF3C5, GUK1, HDLBP, HTR1D, ID2, IGFBP5, IL33, ISCU, ISG20, ITGB3, KCNC1, KIF3B, KIT, L3MBTL4, MAOA, MAPT, MCM6, NDUFAB1, NDUFB5, NDUFS5, NFKBIA, NTN3, NXT1, ONECUT1, OR1A1, OR52B4, OR7C1, PABPC1, PARVA, PFN1, PGK1, PIK3CD, PMCH, POLE2, POM121, POMC, PPP2CA, PPT1, PRKCD, PRKCE, PRKCQ, PSMB6, PSMC3, PSMC4, PSME1, PTGER3, PVALB, QDPR, RAD54L, RAF1, RHOG, RLN2, RPL3, RPLP0, RPS27A, RPS29, SDC3, SEC61G, SLC30A5, SNRPB, SNRPG, SPC25, SPHK2, SPRY1, SRSF1, SRSF9, SUMF2, TAF11, TEAD4, TNFRSF1A, UBA52, UBE2F, UBR7, UGT2B4, UPP1, UQCRB, VAV2

Column: CAS-112-4377-s001.xlsx-Supplementary_Table_8-Unnamed_130
Caption: Research [JFCR]. Clinical information of samples analyzed in this study is shown in Table **[Link]**  Supplementary Material  Click here for additional data file
Genes (105): ABCE1, ACSM3, AGPAT3, ANAPC13, ARNT, ATG4A, BDKRB1, BTLA, CALM2, CASP6, CCNH, CD40, CHRM5, COL5A1, CRAT, CRH, EDEM1, EFNA5, ERCC6L, F2, GABRA1, GEM, GLRB, GNG12, GNG2, GNG7, GNG8, GNRHR, GPHN, GPR183, GUCY2F, H2AC13, HRAS, HTR1E, IGFBP4, IL12RB2, IL7, ITGB3, JAK1, JUNB, KCNC2, KIF23, KRT8, LAMP2, LDLRAP1, MAFB, MCM2, MCM7, MKRN1, MPC2, NCALD, NDUFS2, NFKBIB, OR52I2, OR5F1, PARK7, PDGFRB, PFN2, PGM1, PIKFYVE, PLEK, PMPCA, POLE4, PPBP, PPP2R1A, PPP2R2C, PRKCE, PRKCG, PRPF4, PSEN2, PSMB2, PSMB7, PSMC4, PSMC5, PSMD6, PSME2, PTP4A3, RAP1B, RAPGEF6, RASGRF1, RB1, RPL3L, RPS28, S100A9, SEC13, SEC24D, SGMS1, SH3BGRL2, SHC2, SLC26A6, SPP1, ST6GALNAC4, SUPT5H, TAF12, TAOK1, TCHH, TEAD3, TFF2, TIPARP, TPBG, UBA7, UGT2B7, UQCRC1, UQCRH, ZNF365

Column: CAS-112-4377-s001.xlsx-Supplementary_Table_8-Unnamed_131
Caption: Research [JFCR]. Clinical information of samples analyzed in this study is shown in Table **[Link]**  Supplementary Material  Click here for additional data file
Genes (109): ADAMTS5, ADK, AGPAT4, ANAPC1, APOC3, ATP6V0B, AVP, AVPR1B, BDKRB2, BDNF, BIRC3, CACNA1B, CALM3, CAMKK1, CASP3, CASP7, CCR10, CDA, CENPK, CLDN9, COL1A1, COQ2, CRHR2, CTNNA3, CTSO, CXCR1, CYB5B, CYC1, DMRT1, DOCK4, EDA, EIF1AX, ELF4, EPHA2, FASLG, FBXO2, G6PC1, GALNT17, GLG1, GNAS, GNG10, GSK3B, H3C13, HERPUD1, HES1, HTR1F, IL6, ITGB1, ITGB4, JAK2, KCNC3, KIF22, KIF4A, LCP1, LTB4R2, LTC4S, MDM2, MFHAS1, NDUFB4, NPFFR2, OR4F3, OR51E1, OR5AP2, P2RX7, PFKFB3, PHKA1, PIM1, PITPNA, PKMYT1, PKP1, PLAUR, PMEPA1, POLD4, POM121, PPP3CB, PPY, PRKCG, PRKCI, PRP4K, PSMB8, PSMC5, PSMC6, PSMD12, PYCR1, RAC1, RASGRF2, RET, RPL4, RPS29, SLC1A1, SLC29A1, SLC37A1, SNX9, SPDL1, SRSF11, SSTR4, STAM2, TAF13, TBL1X, TDRD7, TPR, TUBG1, TXNRD1, UBE2E1, UGT2B10, UQCRC2, UQCRFS1, WWTR1, ZNF773

Column: CAS-112-4377-s001.xlsx-Supplementary_Table_8-Unnamed_132
Caption: Research [JFCR]. Clinical information of samples analyzed in this study is shown in Table **[Link]**  Supplementary Material  Click here for additional data file
Genes (104): ACTN2, ADORA3, ALYREF, AMH, ANXA2, AVPR1A, B4GALT1, BMPR1A, CACNG8, CAMK4, CASP8, CCL28, CCNE2, CCR5, CDC26, CDH15, CHPT1, COL1A2, COPZ2, CSAD, CTCF, CTSS, CXCL1, CXCL14, D2HGDH, DEFB107B, EFTUD2, EIF3K, EPB41L2, FGFR3, FYN, GABRA2, GAD1, GHR, GNB1, GNG11, GPR37, GPR4, GPX4, H2AC18, HERC4, HIF1A, HSP90AA1, HSPA13, HSPB8, HTR2A, ID1, IFNAR1, ITGB5, ITPA, JAK3, JUN, KCNC4, LY86, MFN2, MNAT1, MYL4, MYLK, NDUFS3, NGF, NMUR2, NOS2, NUP153, OR10A5, OR10H4, OR4E2, P2RY1, PCGF5, PHKA2, PLCG1, PLEC, PPP1CC, PPP2R1B, PPP3CA, PRKCH, PSEN1, PSENEN, PSMB9, PSMC6, PSMD1, PTPRE, RAD21, RAN, RPL5, SAA1, SC5D, SIN3A, SLC1A2, SLC24A3, SLC25A20, SLC25A5, SMURF2, SPCS2, SREBF1, TBP, TFF3, U2AF1, UBE2N, UCK2, UGT2B17, UQCRC2, UQCRFS1, YWHAE, ZKSCAN4

Column: CAS-112-4377-s001.xlsx-Supplementary_Table_8-Unnamed_133
Caption: Research [JFCR]. Clinical information of samples analyzed in this study is shown in Table **[Link]**  Supplementary Material  Click here for additional data file
Genes (104): ACHE, ADSL, ARID4A, AVPR1B, BMP2, CA2, CACNA1C, CACNA1H, CALCR, CANX, CASP9, CCL2, CDC42, CFTR, CHRNA6, CIC, CLDN14, CNOT9, CXADR, CYSLTR2, DEFB104B, DLST, DOCK1, EGFR, EIF4E3, ELOVL6, EPB41L1, F3, FCGR2B, FOXC1, GGCT, GGH, GNB2, GNB4, GNG12, GNGT1, GORASP1, H2AC17, HACL1, HRH2, HSP90AB1, HTR2B, ICOSLG, IFITM3, IFNL3, IL1A, IRS1, KCND1, KPNA1, LIN52, MAPK1, MAPKAPK3, MCM7, MRPL40, MTOR, NDUFA9, NDUFB5, OR2AG1, OR4D1, OR52B4, OR8D1, PDCD1, PGAM2, PHKB, PIAS2, PIGW, PIK3CG, PLXNA1, PNPLA2, POLR1C, PRKCD, PRKCQ, PRKCZ, PSMB10, PSMD1, PSMD2, RANBP1, RANBP2, RBX1, RNF19A, ROCK2, RPL6, SLBP, SLC1A3, SLC6A3, SNAI2, SNRNP40, SSPN, ST6GAL1, STAU1, STC1, SUMO1, TATDN2, TCEA1, TGFB1, TLN2, TLR2, UQCRC1, UQCRH, USP11, VTN, WWP2, XCR1, ZWILCH

Column: CAS-112-4377-s001.xlsx-Supplementary_Table_8-Unnamed_134
Caption: Research [JFCR]. Clinical information of samples analyzed in this study is shown in Table **[Link]**  Supplementary Material  Click here for additional data file
Genes (102): ACKR3, ACSS1, ADRA1D, AKT1S1, ARHGDIA, BTG2, CACNA1G, CCL28, CCL3, CENPH, CEP192, CHRFAM7A, CHRNG, COX15, CUL1, CUL7, CUX1, CYBA, CYC1, DDIT3, DDX23, DEFB106B, EDAR, ELOC, EPB41, ESRP2, FGFR1, GAL, GBP2, GNAI2, GNB3, GNGT2, HCK, HTR2C, IAPP, ICAM2, ICOS, ID2, IFNL1, ITGB6, JAM3, KCND2, KIF20A, KPNB1, L2HGDH, LDLRAP1, LRRK2, MAPK3, NDUFA7, NKD1, NLGN4X, NOS1, NPBWR1, NPR2, NUP37, OR2W1, OR4C46, OR52I2, PDGFC, PHKG1, PIK3CG, PLXNA2, PRKCA, PRKCZ, PSD3, PSMC1, PSMD2, PSMD3, PSMF1, PTGDR, RANBP2, RANGAP1, RASGRP1, RICTOR, RNASEL, RPL7, RPN1, SCN8A, SERPINA3, SFRP1, SIN3A, SLC16A7, SLC44A2, SLC4A3, SLC5A7, SLC7A11, SMAD2, SNRPD1, SQOR, ST3GAL1, STK24, SUCLA2, TBL1XR1, TIMP3, TRPC7, TUBB, UBE2C, URAD, VAMP8, VAV3, VCAM1, YWHAQ

Column: CAS-112-4377-s001.xlsx-Supplementary_Table_8-Unnamed_135
Caption: Research [JFCR]. Clinical information of samples analyzed in this study is shown in Table **[Link]**  Supplementary Material  Click here for additional data file
Genes (102): ACOX2, ALCAM, ASAP3, ATP2B1, AURKA, CACNA1I, CARS1, CASP10, CASP9, CCL3L1, CD274, CDC26, CDK1, CLDN9, COX11, CPSF7, CXCL8, CYB5A, CYBB, CYP4F2, DEFB105B, ELOB, EMP1, ETFDH, FGF14, FYB1, FZD10, GABBR1, GNG3, GNG8, GP1BA, GYS2, H2AC4, HAUS2, HSPA4, HTR4, IFITM1, IGF1R, IL24, IP6K1, IRS2, IRS4, KCND3, KCNE2, KLF10, KPNA2, LPCAT1, MAPK1, MAPK7, MTARC2, MYLK2, NDUFA8, NDUFB3, NMUR2, NPBWR2, NTRK3, NUP155, OR2T1, OR4C6, OR51E1, PARD3, PDHX, PFKP, PHKG2, PIK3R1, PIK3R6, PIP5K1A, PKIA, PLOD3, PLXNB1, POLE4, PRKCA, PRKCD, PRKCG, PSMC2, PSMD3, PSMD4, PTAFR, PTEN, RANGAP1, RB1, RBPJ, REV3L, RGS16, RPL7A, RPS6KA1, SDHA, SERTAD3, SKP1, SLC11A2, SLC1A4, SMAD3, SMC6, SOCS4, ST3GAL2, SUMF1, TIAM2, TOB1, TRIM25, UPF1, VCL, VDAC1

Column: CAS-112-4377-s001.xlsx-Supplementary_Table_8-Unnamed_136
Caption: Research [JFCR]. Clinical information of samples analyzed in this study is shown in Table **[Link]**  Supplementary Material  Click here for additional data file
Genes (98): ADIPOR1, ADRA1B, ADRA1D, ALAS1, APOBEC3G, ATF4, BUB1, CACNA1F, CAV1, CCL4, CD38, CDCA8, CDH15, CLCA2, CNTF, COX15, CTSS, CXCR3, CYLD, DDB2, DLD, DR1, DYNLL1, EDF1, ELOA, ELOVL7, FBXO5, FDFT1, FGF17, FHL2, FYN, FZD5, GNG4, GNPNAT1, GP1BB, GPAM, HERC3, HNF4A, HOXB1, HRG, HSPA6, HTR5A, IL6, INS, IRAK1, ITGB7, KCNF1, KCNJ2, KPNA3, LTB, MAPK3, MAPK8, MARCKS, MFSD6, MYBL2, NAT1, NAV2, NBL1, NDUFB1, NIBAN1, NUP37, NUP85, NUP93, OR10A5, OR2H1, PCBP2, PICK1, PIK3CA, PIK3R1, PKLR, PLA2G2D, PLXNB3, PPT1, PRKCE, PSMC3, PSMD4, PSMD5, PSMD6, PTGER1, PYY, RAC2, RFC2, RPL8, RPS6KA2, RPS6KA5, RPS9, RRM1, SH2D1A, SHC3, SKP2, SLC1A5, SLC37A4, SMAD4, SMARCC1, SUCLG2, UQCR11, XPNPEP1, ZW10

Column: CAS-112-4377-s001.xlsx-Supplementary_Table_8-Unnamed_137
Caption: Research [JFCR]. Clinical information of samples analyzed in this study is shown in Table **[Link]**  Supplementary Material  Click here for additional data file
Genes (98): ABCC5, ACKR3, ADRA1A, ADRA1B, AKAP5, AP2A1, APLP1, ASNS, BIRC6, BUB1B, CACNA1S, CCL5, CDC6, CNTFR, CXCR4, DAXX, DHX38, DLG4, DNAJC1, DNM1L, ENPP1, FAM153A, FGF16, FGF18, GBA1, GBA2, GNG12, GNG5, GP5, GSDME, H2AC6, HDAC5, HTR6, INSM1, IRAK4, ITIH5, KCNG1, KIT, KLHDC8A, KPNA4, LAMB3, LHPP, LY6E, MAPK11, MAPKAPK2, MED25, MNAT1, MTIF2, MYC, NDUFA6, NKD2, NUP107, NUP214, NUP85, NUSAP1, OR1L3, OR2AG1, OR4S2, OSTC, PA2G4, PAPSS2, PIK3CB, PIK3R2, PIP5K1B, PKM, PLSCR1, POLR3D, PPP2CA, PRKCH, PRLHR, PSMC4, PSMD5, PTGFR, RAB5C, RFC3, RNF144B, RPL9, RPS27A, RPS6KA3, S100A1, SFN, SHC1, SLC1A6, SLC25A4, SMAD7, SNRPD2, ST3GAL3, SUCLG1, TAB1, TBK1, TFAM, TRADD, TREM2, TYR, USP12, VEGFA, WASL, ZBP1

Column: CAS-112-4377-s001.xlsx-Supplementary_Table_8-Unnamed_138
Caption: Research [JFCR]. Clinical information of samples analyzed in this study is shown in Table **[Link]**  Supplementary Material  Click here for additional data file
Genes (93): AAAS, ADCY4, ADRA1A, ADRA1D, ADRA2A, ANXA1, APBB2, ATM, ATP6AP1, BANK1, CALML6, CCL7, CD302, CD55, CDC25A, CDK1, CEBPB, CNTFR, CPE, CPT1A, DAB2, DCUN1D1, EFNA3, ERCC8, EZH2, FBLN2, FGF10, FKBP4, FOS, GABBR2, GBA3, GC, GLUL, GNB2, GNB4, GNG7, GP9, GZMA, H2AC16, H2AC19, HERC5, HNRNPU, HTR7, IL18R1, IL33R, IRF7, ITGAV, KCNH1, KPNA5, MAPK13, MEN1, MPZL2, NCOA3, NDUFV3, NUP214, NUP54, NUP58, OPN3, OR1L1, OR6B2, PAPSS1, PDX1, PIM1, PLXNA3, PPP2CB, PRKCQ, PROS1, PSMC5, PSMD7, PTGER3, PXN, RASGRP2, RASGRP3, RFC4, RIPK1, RPL10, RRAS, RRM2, SDHC, SEC11A, SLC1A7, SMC2, SPCS1, SSRP1, SUCLA2, TBPL2, TCF7L1, TMED2, TPSAB1, UPF3B, UPP1, UTS2R, VEGFC

Column: CAS-112-4377-s001.xlsx-Supplementary_Table_8-Unnamed_139
Caption: Research [JFCR]. Clinical information of samples analyzed in this study is shown in Table **[Link]**  Supplementary Material  Click here for additional data file
Genes (89): AAAS, AARS1, ABHD2, ALDH1L1, ANAPC13, ANGPT1, ANKRD1, AP2A2, ARF4, ATL2, BCAR1, BCAT1, C1GALT1C1, CCL11, CD55, CD81, CENPQ, CHPF2, CLU, CP, CUL2, CXCL16, CYP4A22, CYP7B1, ELOVL3, ENAH, ERBB4, GFUS, GHR, GNG10, H2AC14, HCAR2, HDDC2, IFNL2, IL10, IL5, ITGA1, ITGB1, ITGB8, KCNH2, KRAS, MAP2K1, MAPK1, MID1, MSX1, MYO1C, NAP1L1, NASP, NDUFB2, NEK2, NPS, NPW, NR3C2, NT5C3A, OR1J2, OR5D18, OR6B3, PABPN1, PCYT2, PIK3CD, PIK3R6, POM121, PSAP, PSMC6, PSMD8, RBM14, RFC5, RPL11, RUVBL1, SLC16A3, SLC1A1, SLC25A20, SLC2A1, SMURF2, SPARCL1, STIP1, STX3, TAOK2, TLR7, TNFSF10, TNFSF13B, TNNC1, TOP2A, TOR1B, TRIP10, U2AF1, UBE2Z, UPF3A, WNK4

Column: CAS-112-4377-s001.xlsx-Supplementary_Table_8-Unnamed_140
Caption: Research [JFCR]. Clinical information of samples analyzed in this study is shown in Table **[Link]**  Supplementary Material  Click here for additional data file
Genes (89): ABCB1, ACSL1, ADCY4, ADRA1B, ADRA2B, ANGPT2, ANP32E, AP1B1, AR, AURKA, CAMK2A, CBR1, CCL16, CD2AP, CD96, COX6B2, COX7A2L, DCAF10, DLC1, ECSIT, EIF5, EP300, F2RL1, FADD, FFAR4, FGFR3, FOXO1, FSHB, GABARAPL1, GK, GNAL, GNG11, GPAT4, GPR17, GRB2, GSTO1, H2BC1, HRAS, HRH4, HSPA5, IFNGR1, ISG20, ITGA2, ITGAX, KCNA3, KCNJ1, KLF7, LIF, MAP2K2, MAPK3, MED10, MTMR14, MTRR, MUC5B, NFASC, NPHS1, NPM1, OR5L1, PDE8B, PDGFC, PEDS1-UBE2V1, PIK3CD, PLCD4, PPARD, PPP2CA, PPP2R1A, PSMB5, PSMD1, PSMD3, PSMD9, PTX3, RAE1, RBCK1, RBM8A, RCHY1, RGS2, RPA1, RPA2, RPL12, RPS6KA6, SCN3B, SF3A2, SLC1A2, SLC2A2, TIMM21, TRPC7, UBA52, VEGFB, ZNF506

Column: CAS-112-4377-s001.xlsx-Supplementary_Table_8-Unnamed_141
Caption: Research [JFCR]. Clinical information of samples analyzed in this study is shown in Table **[Link]**  Supplementary Material  Click here for additional data file
Genes (90): ADRA1A, AKAP13, AP2B1, APOE, AQP7, B3GNT3, BDKRB1, CAMK2B, CCL17, CCN2, CCR3, CHMP3, COL1A1, COX17, COX4I2, COX5A, CSK, ENO2, FGF11, FOXO3, FZD8, GBP7, GNB1, GNB2, GNB4, GNG12, GNGT1, GPBAR1, GPR18, H2AC15, HAS2, HMGB3, INPP5J, ITGA2B, ITPR1, KCNJ2, KIF4B, KLF9, LIF, LPAR3, LPCAT3, MAP2K5, MT1E, MUC19, NUMA1, NUP153, OR5D14, P2RX2, PDE4B, PIK3R3, PLA2G2F, PLIN2, POLR3GL, PPP2CB, PPP2R1B, PPP3CB, PPP3R2, PRKCQ, PSMD10, PSMD13, PSMD2, PTK2, PXN, RPA2, RPL13, RPL36, RRM1, RXFP4, SCGB1A1, SEH1L, SGK1, SLC1A3, SLC20A1, SLC25A4, SLC2A3, SLC39A6, SMURF1, SQLE, TEAD2, TLR8, TNFRSF10B, TRIM21, UBTF, UMPS, USH1C, VAV2, VEGFA, WSB1, XPO1, YPEL5

Column: CAS-112-4377-s001.xlsx-Supplementary_Table_8-Unnamed_142
Caption: Research [JFCR]. Clinical information of samples analyzed in this study is shown in Table **[Link]**  Supplementary Material  Click here for additional data file
Genes (88): ADRA2A, ADRB1, ATP5MF, BDKRB2, CACNG8, CAMK2D, CCDC106, CCL19, CCR4, CERK, CFLAR, CHST3, CSF2RA, CYB5R3, CYP1A1, DBP, DCBLD2, DGAT2, DYRK2, EIF1B, ELOC, FAM162A, FGF12, FOXO4, GBP6, GH1, GHRHR, GLA, GNGT1, GNGT2, GPX3, GRB2, HDAC6, HIF1A, ID2, IL18R1, IL1B, IPO7, ISG20, ITGA5, ITGB2, ITPKA, JUN, KCNJ3, KIF26A, LCK, LDLR, LPAR4, MADD, MAPK1, MAPK7, MIS12, MRAS, MVP, NDUFA10, NELFA, NT5E, OPN1LW, OR8U1, ORC1, ORC6, PAK5, PDIA3, PGM1, PIK3C3, PPP2R1A, PPP2R2A, PSEN1, PSMD10, PSMD11, PSMD3, PTPN1, QRFP, RPA3, RPL15, SDC3, SEC14L1, SF3A1, SKP1, SLC12A4, SLC1A6, SLC2A4, SMC1A, SYT12, TKT, TP53, VEGFC, VPS37A
